Gene lists read by software from the paper's tables and supplementary files (Rummagene). Names were converted to human gene symbols, whatever the organism studied; row order is not kept.

Genes (1285): AARS1, AARS2, ABCA4, ABCD1, ABCD4, ABL1, ACTA2, ACTB, ACTG2, ADAMTS3, ADARB1, ADAT3, ADGRG2, ADNP, AEBP1, AFF4, AGA, AGBL5, AGGF1, AGK, AGPAT2, AHI1, AHR, AIP, AIRE, AK7, AKAP3, AKR1C2, AKR1C4, AKT1, AKT2, ALDH18A1, ALDH1A2, ALG12, ALG5, ALG8, ALG9, ALKBH8, ALMS1, ALX4, AMH, AMHR2, ANAPC1, ANAPC7, ANGPT2, ANK1, ANKLE2, ANKRD11, ANOS1, ANTXR1, AP1S2, APC2, AR, ARCN1, ARHGEF18, ARID1A, ARID1B, ARID2, ARL2BP, ARL3, ARL6, ARMC2, ARMC5, ARNT2, ARVCF, ARX, ASH1L, ASXL3, ATAD3A, ATM, ATN1, ATP6V0A2, ATP6V1A, ATP6V1E1, ATP7B, ATR, ATRX, AUTS2, AXL, B3GALNT2, B3GLCT, B4GALNT1, B4GALT7, B4GAT1, B9D1, B9D2, BAP1, BAZ1B, BBIP1, BBS1, BBS10, BBS12, BBS2, BBS4, BBS5, BBS7, BBS9, BCL10, BCL7B, BCOR, BDNF, BEST1, BICC1, BICRA, BIN1, BLM, BLOC1S3, BLOC1S5, BMP15, BMP2, BMP4, BMP6, BMPR1B, BNC1, BPTF, BPY2, BRAF, BRCA1, BRCA2, BRCC3, BRD4, BRDT, BRF1, BRIP1, BRWD3, BSCL2, BTG4, BUB1B, BUD23, C14orf39, C2CD3, C4A, CA4, CACNA1G, CAMK2A, CAMSAP1, CARS1, CASP10, CASZ1, CATIP, CATSPER1, CATSPER2, CAV1, CAVIN1, CBL, CBX2, CC2D2A, CCBE1, CCDC141, CCDC174, CCDC22, CCDC28B, CCDC32, CCDC34, CCDC39, CCDC40, CCN2, CCNO, CCR1, CCR6, CD96, CDC14A, CDC42, CDC42BPB, CDC45, CDC6, CDC73, CDCA7, CDH11, CDH2, CDH23, CDHR1, CDK8, CDKN1A, CDKN1B, CDKN1C, CDKN2A, CDKN2B, CDKN2C, CDON, CDT1, CDY1, CDY2A, CEP112, CEP120, CEP152, CEP164, CEP19, CEP290, CERKL, CFAP221, CFAP251, CFAP298, CFAP300, CFAP410, CFAP418, CFAP43, CFAP45, CFAP47, CFAP58, CFAP65, CFAP69, CFAP70, CFAP74, CFAP91, CFTR, CHD4, CHD7, CHEK2, CHP1, CHRM3, CHRNG, CHST14, CIDEC, CILK1, CISD2, CITED2, CKAP2L, CLCN3, CLCN4, CLDN2, CLEC7A, CLIC2, CLIP2, CLP1, CLPP, CLRN1, CNBP, CNGA1, CNGB1, COG1, COG5, COL25A1, COL3A1, COL4A1, COLEC10, COLEC11, COMT, COQ2, COX7B, CPE, CPLANE1, CPLX1, CRB1, CREBBP, CRPPA, CRX, CSPP1, CT55, CTBP1, CTC1, CTCF, CTDP1, CTNS, CUL4B, CUL7, CWC27, CYB5A, CYP11A1, CYP11B1, CYP17A1, CYP19A1, DACT1, DAG1, DAZ1, DAZ2, DAZ3, DAZ4, DBH, DCAF17, DCC, DDB2, DDX3X, DDX3Y, DDX59, DDX6, DGCR2, DGCR6, DGCR8, DHCR7, DHDDS, DHH, DHODH, DHX37, DHX38, DIAPH1, DIAPH2, DICER1, DIS3L2, DKC1, DLK1, DLL3, DLX4, DMPK, DMRT1, DMRT3, DMXL2, DNAAF1, DNAAF11, DNAAF19, DNAAF2, DNAAF3, DNAAF4, DNAAF5, DNAAF6, DNAH1, DNAH10, DNAH11, DNAH17, DNAH2, DNAH5, DNAH7, DNAH8, DNAH9, DNAI1, DNAI2, DNAJB11, DNAJB13, DNAJC19, DNAJC21, DNAJC30, DNAJC6, DNAL1, DNALI1, DNHD1, DNM1L, DNM2, DNMT3A, DOK7, DPAGT1, DPF2, DPH2, DPP9, DPYSL5, DRC1, DRC2, DRC4, DSE, DTNBP1, DTYMK, DUSP6, DVL1, DVL3, DYNC2H1, DYNC2I1, DYNC2I2, DYNC2LI1, DYRK1A, DZIP1, EBF3, EBP, EDEM3, EED, EFNB1, EHMT1, EIF2B1, EIF2B2, EIF2B3, EIF2B4, EIF2S3, EIF4H, EIF5A, ELN, EMG1, EP300, ERAL1, ERAP1, ERCC1, ERCC2, ERCC3, ERCC4, ERCC5, ERCC6, ERCC8, ESCO2, ESR1, ESR2, ESS2, EVC, EVC2, EWSR1, EXT2, EYS, EZH2, F10, F11, F13A1, F13B, F2, F5, F7, F8, FAM111A, FAM149B1, FAM161A, FANCA, FANCB, FANCC, FANCD2, FANCE, FANCF, FANCG, FANCI, FANCL, FANCM, FARS2, FAS, FASLG, FAT4, FBLN1, FBN1, FBXO43, FBXW7, FDFT1, FEZF1, FGA, FGB, FGD1, FGF10, FGF17, FGF8, FGFR1, FGFR2, FGFR3, FGFRL1, FGG, FIG4, FIGLA, FIP1L1, FKBP6, FKRP, FKTN, FLG, FLI1, FLNA, FLNB, FLRT3, FLT4, FMR1, FOCAD, FOS, FOXA2, FOXJ1, FOXL2, FRAS1, FREM2, FSCN2, FSHB, FSHR, FSIP2, FTO, FUZ, FXR1, FZD2, G6PC3, GABRD, GALC, GALK1, GALT, GANAB, GAS2L2, GATA1, GATA3, GATA4, GATA5, GATA6, GBA1, GBA2, GCNA, GDF1, GDF6, GDF9, GFM2, GGPS1, GHR, GJA1, GJA5, GJB3, GJB4, GJC2, GK, GLE1, GLI1, GLI2, GLI3, GMNN, GMPPB, GNAS, GNB2, GNRH1, GNRHR, GP1BA, GP1BB, GP6, GP9, GPC3, GPC4, GPC6, GPR101, GPR161, GRB10, GRIA2, GRIA3, GRIN2B, GRIP1, GSC, GTF2E2, GTF2H5, GTF2I, GTF2IRD1, GTF2IRD2, GUCA1B, GUCY1A1, H1-4, H4C5, H4C9, H6PD, HAMP, HARS2, HBA1, HBA2, HBB, HCCS, HDAC4, HDAC8, HERC2, HES7, HESX1, HEXB, HFE, HFM1, HGSNAT, HIBCH, HIRA, HJV, HLA-B, HLA-DRB1, HMGA2, HNF1B, HNRNPH1, HNRNPK, HNRNPR, HOXD13, HPRT1, HPS4, HPS5, HPSE2, HRAS, HS2ST1, HS6ST1, HSD17B3, HSD17B4, HSD3B2, HSF2BP, HSFY1, HSPG2, HTRA2, HUWE1, HYDIN, HYLS1, IDH3A, IDH3B, IER3IP1, IFNGR1, IFT140, IFT172, IFT27, IFT54, IFT74, IFT80, IFT88, IGBP1, IGF2, IKZF1, IL10, IL12A, IL17F, IL17RA, IL17RC, IL17RD, IL1RAPL1, IL23R, IMPDH1, IMPG1, IMPG2, INPPL1, INSL3, INVS, IQCB1, IRF2BP2, IRF4, IRF5, IRF6, IRX5, ITGA2B, ITGA8, ITGB3, JAG1, JAM3, JMJD1C, KANSL1, KAT5, KAT6A, KAT6B, KCNAB2, KCNJ6, KCNQ1, KCNU1, KDM1A, KDM3B, KDM5B, KDM5C, KDM5D, KDM6A, KDM6B, KDR, KDSR, KEAP1, KIAA0753, KIAA1549, KIF21A, KIF7, KISS1, KISS1R, KIT, KIZ, KLHL10, KLHL15, KLHL7, KLRC4, KMT2A, KMT2D, KMT2E, KMT5B, KPNA7, KRAS, LARGE1, LARP7, LARS2, LAS1L, LEP, LEPR, LETM1, LFNG, LHB, LHCGR, LHX1, LHX4, LIG4, LIMK1, LIPE, LMAN1, LMBR1, LMNA, LMNB1, LMNB2, LMOD1, LMX1B, LONP1, LRAT, LRIG2, LRRC56, LRRK2, LSS, LUZP1, LZTFL1, LZTR1, M1AP, MAD2L2, MADD, MAF, MAGEL2, MAK, MAMLD1, MAP2K1, MAP2K2, MAP3K1, MAP3K7, MAPK1, MAPRE2, MASP1, MBD5, MBTPS2, MC2R, MCFD2, MCIDAS, MCM3AP, MCM5, MCM8, MCM9, MCTP2, MDFIC, MDM2, MECOM, MECP2, MED11, MED12, MED13L, MEFV, MEGF8, MEIOB, MEN1, MERTK, MESP2, METTL27, MID1, MINPP1, MKKS, MKRN3, MKS1, MLXIPL, MMP23B, MOGS, MOS, MOV10L1, MPLKIP, MRAP, MRAS, MRPS22, MRPS28, MSH4, MSH5, MSTO1, MTM1, MTMR14, MTOR, MUSK, MYF6, MYH11, MYH3, MYH9, MYL11, MYLK, MYMK, MYOD1, MYRF, NAA10, NABP1, NAF1, NALCN, NANOS1, NBEAL2, NBN, NCF1, NDN, NDNF, NDP, NDUFB11, NDUFB7, NEDD4L, NEK10, NEK2, NELFA, NF1, NF2, NFIB, NFIX, NHLH2, NHP2, NIN, NIPBL, NKAP, NKX2-5, NKX2-6, NME5, NME8, NNT, NOBOX, NONO, NOP10, NOTCH2, NOTCH3, NPAP1, NPHP1, NPHP3, NPHP4, NPM1, NR0B1, NR2E3, NR3C1, NR5A1, NRAS, NRL, NSD1, NSD2, NSMF, NSUN2, NUMA1, NUP107, NUP88, NXN, OCA2, OCRL, ODAD1, ODAD2, ODAD3, ODAD4, ODC1, OFD1, OGT, OPHN1, ORC1, ORC4, ORC6, OTUD5, OTUD6B, OTX2, PACS1, PACS2, PAICS, PALB2, PANX1, PAPSS2, PARK7, PARN, PATL2, PAX2, PAX6, PAX7, PBX1, PCARE, PCSK1, PDE11A, PDE4D, PDE6A, PDE6B, PDE6D, PDE6G, PDGFB, PDHA2, PDPN, PEX1, PEX10, PEX11B, PEX12, PEX13, PEX14, PEX16, PEX19, PEX2, PEX26, PEX3, PEX5, PEX6, PHACTR1, PHF6, PHF8, PHGDH, PHIP, PHKA2, PHKB, PHKG2, PIEZO1, PIEZO2, PIGA, PIGG, PIGL, PIGN, PIGS, PIK3C2A, PIK3CA, PINK1, PKD1, PKD2, PLAG1, PLAGL1, PLAU, PLIN1, PLVAP, PMFBP1, PML, PMM2, PNLDC1, PNPLA6, POC1A, PODXL, POF1B, POLA1, POLD1, POLE, POLG, POLG2, POLR1B, POLR1C, POLR1D, POLR3A, POLR3H, POLR3K, POMGNT1, POMGNT2, POMK, POMT1, POMT2, POR, PORCN, POU1F1, POU3F3, PPARG, PPFIBP1, PPP1CB, PPP1R12A, PPP1R15B, PQBP1, PRCD, PRDM13, PRDM16, PRIM1, PRKACA, PRKACB, PRKACG, PRKAR1A, PRKCD, PRKCZ, PRKN, PRLR, PRMT7, PROK2, PROKR2, PROM1, PROP1, PRORP, PRPF3, PRPF31, PRPF4, PRPF6, PRPF8, PRPH2, PRPS1, PRY, PRY2, PSMB8, PSMC1, PSMC3IP, PSMD12, PTCH1, PTCH2, PTDSS1, PTEN, PTPN11, PTPRF, PYCR1, RAB18, RAB23, RAB3GAP1, RAB3GAP2, RAC1, RAC3, RAD21, RAD51, RAD51C, RAF1, RAPSN, RARA, RARB, RASA2, RASGRP1, RASGRP2, RBM10, RBMX, RBMY1A1, RBP3, RCBTB1, RDH12, RECQL4, REEP6, RERE, RFC2, RFWD3, RGR, RHO, RIN2, RIPK4, RIPPLY2, RIT1, RLBP1, RLIM, RNF113A, RNF135, RNF212, RNF216, ROBO1, ROM1, ROR2, RORA, RP1, RP1L1, RP2, RP9, RPE65, RPGR, RPGRIP1, RPGRIP1L, RPL10, RPL10L, RPS4Y2, RRAS, RRAS2, RREB1, RSPH1, RSPH3, RSPH4A, RSPH9, RSPO1, RSPO2, RTEL1, RTL1, RTN2, RTTN, RXYLT1, RYR1, SACS, SAG, SALL1, SAMD9, SATB2, SCAPER, SCLT1, SCP2, SCYL2, SDCCAG8, SEC23A, SEC24C, SEMA3A, SEMA3E, SEMA4A, SEPTIN12, SERPINE1, SETBP1, SETD1A, SETD2, SETD5, SGPL1, SHOC1, SHOC2, SIAH1, SIM1, SIN3A, SIX6, SKI, SLC16A2, SLC18A3, SLC19A2, SLC25A10, SLC25A13, SLC25A24, SLC26A2, SLC26A8, SLC29A3, SLC34A2, SLC35D1, SLC37A4, SLC39A4, SLC40A1, SLC7A14, SLFN14, SLX4, SMAD4, SMARCA2, SMARCA4, SMARCAL1, SMARCB1, SMARCC2, SMARCD1, SMARCE1, SMC1A, SMC3, SMCHD1, SMO, SMOC1, SMS, SNCA, SNRNP200, SNRPN, SOHLH1, SOS1, SOS2, SOST, SOX10, SOX11, SOX18, SOX2, SOX3, SOX4, SOX9, SPAG1, SPAG17, SPATA7, SPECC1L, SPEF2, SPEN, SPIDR, SPINK2, SPRED2, SPRY4, SRA1, SRCAP, SRD5A2, SRY, SSX1, STAC3, STAG1, STAG3, STAR, STAT3, STAT4, STAT5B, STEAP3, STK11, STK36, STRA6, STRC, STS, STT3A, STT3B, STUB1, STX1A, STXBP1, SUFU, SUN5, SUZ12, SYCE1, SYCP2, SYCP3, SYNE1, SYNJ1, TAC3, TACR3, TAF4B, TAF6, TARS1, TASP1, TBC1D20, TBCD, TBCE, TBCK, TBL1X, TBL1XR1, TBL2, TBX1, TBX22, TBX3, TCF12, TCF4, TCOF1, TCTN1, TCTN2, TCTN3, TDRD9, TEKT3, TERB1, TERB2, TERT, TEX11, TEX14, TEX15, TFAP2A, TFR2, TGDS, THOC2, THOC6, THSD1, TIAM1, TINF2, TKT, TLR4, TMEM107, TMEM216, TMEM231, TMEM237, TMEM270, TMEM67, TMEM70, TMEM94, TNFRSF1A, TNRC6B, TOE1, TOGARAM1, TOPORS, TP53, TP63, TPM2, TPR, TRAF3IP2, TRAF7, TRIM32, TRIP13, TRIP4, TRMT10A, TRPM3, TRRAP, TSHB, TSPY1, TSPYL1, TSR2, TTC12, TTC21A, TTC29, TTC5, TTC8, TTI2, TTR, TUB, TUBA1A, TUBB, TUBB8, TULP1, TWIST1, TWIST2, TWNK, TXNDC15, TXNRD2, TYMS, UBA1, UBAC2, UBAP1, UBE2A, UBE2T, UBE4B, UBR1, UBR7, UCHL1, UFD1, UPF3B, UQCC2, USB1, USH2A, USP26, USP48, USP7, USP8, USP9Y, VAC14, VAMP7, VANGL1, VCY, VEGFC, VPS13B, VPS13C, VPS35L, VPS37D, VPS50, VWF, WAS, WDPCP, WDR11, WDR19, WDR35, WDR37, WDR62, WEE2, WFS1, WIPF1, WNT3, WNT4, WNT5A, WNT7A, WNT7B, WRAP53, WRN, WT1, WWOX, XPA, XPC, XRCC2, XRCC4, XYLT2, YARS1, YY1, ZBTB16, ZBTB20, ZDHHC9, ZEB2, ZFHX4, ZFPM2, ZMIZ1, ZMPSTE24, ZMYM2, ZMYND10, ZMYND15, ZNF408, ZNF513, ZNF699, ZPR1, ZSWIM6, ZSWIM7
Column: media-1.xlsx-S6-Supplementary_table_6_Reproductive_system_related_disease_genes

Genes (82): ADGRG2, AP1S2, ARX, BRCC3, BRWD3, CCDC22, CFAP47, CLCN4, CLDN2, CLIC2, COX7B, CT55, CUL4B, DDX3X, DKC1, DNAAF6, EBP, EFNB1, EIF2S3, FANCB, FGD1, FLNA, GATA1, GCNA, GK, GPC3, GPC4, GRIA3, HCCS, HPRT1, HUWE1, IGBP1, IL1RAPL1, KDM5C, KDM6A, KLHL15, LAS1L, MAMLD1, MBTPS2, MECP2, MED12, MID1, MTM1, NAA10, NDP, NDUFB11, NKAP, NONO, OCRL, OFD1, OGT, OPHN1, OTUD5, PHF6, PHF8, PIGA, POLA1, PORCN, PQBP1, PRPS1, PSMD1, RBM10, RBMX, RLIM, RNF113A, RP2, RPGR, RPL10, RPS5, SLC16A2, SMS, SSX1, STS, TBX22, TEX11, THOC2, TSR2, UBA1, UBE2A, UPF3B, USP26, ZDHHC9
Column: media-1.xlsx-S7-Unnamed_3

Paper: PMC10690195
